Source: Rummagene, which extracts columns of genes from supplementary tables. Genes are given as human symbols even where the study used another organism, and not in the table's order.

Genes (5): HMGA1 STAT3 PTGS2 IL6 IL1B
Column: ijbsv16p1798.nxml--Target_genes
Caption: The mRNA expression of HMGA**1**  Primer sequences used in this studyHMGA1TNF-αIL-1IL-6STAT3COX-2GAPHD

Paper: PMC7211173
